Paper: PMC5785676
Source: Rummagene, which extracts columns of genes from supplementary tables. Genes are given as human symbols even where the study used another organism, and not in the table's order.

Column: mmc4.xlsx-Sheet1-Human_duodenum_enriched
Caption: segment-specific expression (more than 5-fold enriched expression relative to the other intestinal segments; see **Table S5**)  Table S5. Genes Showing Greater than 5-Fold Enrichment in Expression from Different Segments of Human Intestinal Tissue, Related to Figure 4H
Genes (131): SLC2A7, GC, TNFRSF18, CCK, CYP2C19, TMPRSS15, DGAT2, GATA4, PAQR7, SCT, SLC6A13, KIF1A, MYH7, RHBG, CES1, RBP2, ADAMTS13, DIRAS3, EXOC3L4, WNT9B, NCCRP1, PABPC1L, GIMD1, TMEM132E, LCN15, RGN, TTLL3, BTNL2, TRPV6, GHRL, APOH, FBXL2, SLCO4C1, C8G, ENPP7, SLC2A5, MED12L, VTN, SEMA6C, CNDP1, ANXA10, HOMER2, COL7A1, EME2, DGKG, PRDM16, F11, UNC93A, SLC46A1, PCSK2, WDR72, SLC2A12, SLC19A1, ONECUT2, PALM, KRT73, CPNE6, APOC3, AKR1C1, ASAH2, SOX7, PRKD1, FOLH1, CLU, NPC1L1, NR0B2, MST1, SMOX, ADCY2, COL25A1, SLC22A17, MCOLN3, CTSE, LAMB2, IL17REL, ADH4, CACNA2D1, ZMYND15, NPNT, AQP10, TEKTIP1, RBP1, CIART, GLTPD2, FBXO2, LYPD6B, SMIM5, SULT1C2, CYP2D7, SCN3B, SLC22A7, CYP1A1, ZFPM1, PDX1, CFAP221, LCT, MAMDC4, ADA, HAPLN2, MLXIPL, UPB1, COL1A1, LTB4R2, SCNN1D, PIPOX, SLC5A4, KCNIP3, SLC13A2, CYP2C9, FTCD, MEIS2, TTBK1, SPHK1, ALPI, APOA4, FBXO17, ADGRB2, VSIG1, CHGB, TUSC3, GGN, CYP4A11, SIGLEC15, TMPRSS6, UGT1A1, ASPDH, C6orf141, OTOP3, IRS1, MLN, LTK

Column: mmc4.xlsx-Sheet1-Human_ileum_enriched
Genes (49): ROBO2, SLC13A1, GUCA2A, CUBN, DNAH7, LEF1, FAM151A, PLB1, KCNJ13, SEMA3D, SLC10A2, NTS, MLIP, GABRA2, AGXT2, MYOM3, CLCN1, KLHL14, NAT8, GRIK2, OSR2, LRRN3, SELENOP, TMIGD1, SLC17A8, LIN7A, CPO, NAALADL1, FOXD1, FGF9, TCEA2, SLC30A2, LGR5, APCDD1, PMP22, TMEM252, SEMA3G, FABP6, ACOT12, DPEP1, HSD3B1, SLC5A12, SLC25A27, PRSS1, FMO1, AGT, ABCB1, SELL, SLC34A3

Column: mmc4.xlsx-Sheet1-Human_colon_enriched
Genes (166): OAZ3, KCNS3, NOXO1, TRIM58, ANO1, ADORA2B, CA4, TFCP2L1, DHRS9, PDE6A, CBR3, LYPD1, CLVS1, PKD2L2, PDZK1IP1, PI3, MTNR1A, FZD8, SLC4A10, CA1, GGH, MXD3, NXPE4, EYA2, ASAP3, MAP3K15, HPCA, LDHD, ALDH4A1, CLCA4, VEPH1, MSMP, P3H2, HYAL1, CA12, ACVRL1, VSIG2, IL1R2, MISFA, GPC3, CFAP126, UGT1A8, C22orf15, PHKG1, DUOXA2, SLC5A10, SFTPA2, LHFPL3, ENTPD3, FGFBP1, CFAP73, FRMD5, B4GALNT2, MUC1, MUC4, ITM2C, KCNG3, NOX1, BEST2, DUOXA1, GRIN3A, SERINC4, OTUD7A, ZACN, CXCL3, PP2D1, FGF2, DOC2A, CPM, DUOX2, ST3GAL4, PYCR1, SCNN1B, FOXD2, S100P, GJB3, GPR15LG, GXYLT2, IL20RA, TIPE3, EFNA5, POLR3H, ZNF185, CIMIP2A, FABP5, SLC5A2, B3GALT1, SPINK5, SOSTDC1, DNAH11, MUC5B, RHBDL2, SNX22, GJD3, CXCL1, DND1, BMP6, KCND3, EME1, SERTAD4, AIFM3, NANOS1, TTPA, GAL3ST2, SNORC, LRG1, CD24, CKB, PARM1, HK2, NXPE1, TSPAN1, CXCL5, PLCD3, TDRP, PCSK9, NDNF, LDLRAD2, SYCP3, IGFBP2, CD177, LCN2, PSMC3IP, SLC9B1, GPER1, MYEOV, CASKIN1, CNTD1, CEACAM5, CCDC73, CLIC6, ALDH1L1, B4GALNT3, MTMR7, LEFTY1, DDTL, DENND2A, ADAMTS15, AQP8, GPX2, GARIN5A, FFAR4, SLC39A8, NUPR1, CAPN6, HOXA11, WFDC2, LSMEM2, AGPAT4, PYGL, SLPI, TVP23A, B3GAT2, SOD3, EGF, ANKS1B, ATP6V1C2, PITPNM3, TMEM72, RNF39, CEACAM7, ACP3, DNAI4, TMEM200B, ZBTB7C, HSD17B1
